Paper: PMC11182394
Source: Rummagene, which extracts columns of genes from supplementary tables. Genes are given as human symbols even where the study used another organism, and not in the table's order.

Column: JHA2-5-573-s001.docx-1-Antibody
Genes (24): CD14, CD86, CD33, CD19, CXCR5, CD4, B3GAT1, TFRC, TBX21, CCL4, CD80, CD44, CD27, CCR7, CXCR3, CD38, CCR5, CD28, IL7R, NCAM1, IL10, CCR2, CCR4, IL3RA
